Paper: PMC10897292
Source: Rummagene, which extracts columns of genes from supplementary tables. Genes are given as human symbols even where the study used another organism, and not in the table's order.

Column: 41698_2024_538_MOESM1_ESM.pdf-33-Apoptosis
Genes (117): AATF ABL1 ACAA2 ACKR3 ACVR1 ACVR1B ADORA1 AEN AGT AGTR2 AIFM1 AKT1 ANXA6 APAF1 APPL1 AR ARHGEF2 ARL6IP5 ARMC10 ARRB2 ASAH2 ATF3 ATF4 ATM ATP2A1 ATP2A3 ATP5IF1 AVP BAD BAG3 BAG5 BAG6 BAK1 BAX BBC3 BCAP31 BCL10 BCL2 BCL2A1 BCL2L1 BCL2L10 BCL2L11 BCL2L12 BCL2L14 BCL2L2 BCL3 BCLAF1 BDKRB2 BDNF BECN1 BID BIK BIRC6 BLOC1S2 BMF BMP4 BMP5 BMPR1B BNIP3 BNIP3L BOK BRCA1 BRCA2 BRSK2 BTK CAAP1 CASP1 CASP10 CASP12 CASP2 CASP3 CASP4 CASP5 CASP8 CASP8AP2 CASP9 CAV1 CCAR2 CCK CD14 CD24 CD27 CD28 CD38 CD3E CD44 CD5 CD70 CD74 CDIP1 CDKN1A CDKN2D CEBPB CFLAR CHAC1 CHCHD10 CHEK2 CIB1 CIDEB CLU COA8 COL2A1 CRADD CREB3 CREB3L1 CRH CRIP1 CSF2 CSNK2A1 CSNK2A2 CTH CTNNA1 CTSC CTTN CUL1 CUL2 CUL3

Column: 41698_2024_538_MOESM1_ESM.pdf-33-Pyroptosis
Genes (51): AIM2 BAK1 BAX CASP1 CASP3 CASP4 CASP5 CASP6 CASP8 CASP9 CHMP2A CHMP2B CHMP3 CHMP4A CHMP4B CHMP4C CHMP6 CHMP7 CYCS ELANE GPX4 GSDMA GSDMB GSDMC GSDMD GSDME GZMB HMGB1 IL18 IL1A IL1B IL6 IRF1 IRF2 NLRC4 NLRP1 NLRP2 NLRP3 NLRP6 NLRP7 NOD1 NOD2 PJVK PLCG1 PRKACA PYCARD SCAF11 TIRAP TNF TP53 TP63

Column: 41698_2024_538_MOESM1_ESM.pdf-33-Ferroptosis
Genes (87): ABCC1 ACACA ACO1 ACSF2 ACSL1 ACSL3 ACSL4 ACSL5 ACSL6 AIFM2 AKR1C1 AKR1C2 AKR1C3 ALOX12 ALOX15 ALOX5 ATG5 ATG7 ATP5MC3 BACH1 CARS1 CBS CD44 CHAC1 CISD1 CP CRYAB CS CYBB DPP4 EMC2 FADS2 FANCD2 FDFT1 FTH1 FTL FTMT G6PD GCLC GCLM GLS2 GOT1 GPX4 GSS HMGCR HMOX1 HSBP1 HSPB1 IREB2 KEAP1 LPCAT3 MAP1LC3A MAP1LC3B MAP1LC3C MT1G NCOA4 NFE2L2 NFS1 NOX1 NQO1 OTUB1 PCBP1 PCBP2 PEBP1 PGD PHKG2 PRNP PROM2 PTGS2 RPL8 SAT1 SAT2 SLC11A2 SLC1A5 SLC39A14 SLC39A8 SLC3A2 SLC40A1 SLC7A11 SQLE STEAP3 TF TFRC TP53 VDAC2 VDAC3 ZEB1

Column: 41698_2024_538_MOESM1_ESM.pdf-33-Autophagy
Genes (117): ABL1 ABL2 ACER2 ADRA1A ADRB2 AKT1 AMBRA1 ATF6 ATG101 ATG13 ATG14 ATG2A ATG2B ATG5 ATG7 ATM ATP13A2 ATP6V0A1 ATP6V0A2 ATP6V0B ATP6V0C ATP6V0D1 ATP6V0D2 ATP6V0E1 ATP6V0E2 ATP6V1A ATP6V1B1 ATP6V1B2 ATP6V1C1 ATP6V1C2 ATP6V1D ATP6V1E1 ATP6V1E2 ATP6V1G1 ATP6V1G2 ATP6V1H AUP1 BAD BAG3 BCL2 BCL2L11 BECN1 BMF BNIP3 BNIP3L BOK C9orf72 CALCOCO2 CAMKK2 CAPN1 CAPNS1 CASP1 CASP3 CDC37 CDK5 CDK5R1 CHMP4A CHMP4B CISD2 CLEC16A CLN3 CLU CPTP CSNK2A2 CTSA CTTN DAP DAPK1 DAPK2 DAPK3 DAPL1 DCN DDIT3 DDRGK1 DEPDC5 DEPP1 DHRSX DNM1L DRAM1 DRAM2 EEF1A1 EEF1A2 EIF2AK4 EIF4G1 EIF4G2 ELAPOR1 EP300 EPM2A ERCC4 ERN1 EXOC1 EXOC4 EXOC7 EXOC8 FBXL2 FBXO7 FBXW7 FEZ1 FEZ2 FLCN FOXK1 FOXK2 FOXO1 FOXO3 FTH1 FTL FYCO1 FZD5 GAPDH GATA4 GBA1 GFAP GNAI3 GOLGA2 GPR137 GPR137B GPSM1

Column: 41698_2024_538_MOESM1_ESM.pdf-33-Necroptosis_Cuproptosis_Parthanatos
Genes (82): AIFM1 BID BIRC2 BIRC3 CAMK2B CAPN2 CASP8 CFLAR CHMP1A CHMP2A CHMP2B CHMP4A CHMP4B CHMP4C CHMP5 CHMP6 CHMP7 CYBB CYLD DNM1L EIF2AK2 FAF1 FAS FASLG FTL HMGB1 HSP90AA1 IFNAR1 IFNAR2 IFNB1 IFNG IFNGR1 IFNGR2 IL1A IL1B IL33 IRF9 JAK1 JAK2 JAK3 MAPK8 MLKL NLRP3 PARP1 PGAM5 PLA2G4A PPIA PPID PYCARD RBCK1 RIPK3 RNF31 SHARPIN SMPD1 SPATA2 SQSTM1 STAT1 STAT2 STAT3 STAT4 STAT5A STAT5B STAT6 TICAM1 TLR3 TLR4 TNFAIP3 TNFRSF10A TNFRSF10B TNFSF10 TRADD TRAF2 TRAF5 TRPM7 TYK2 USP21 VDAC1 VDAC2 VDAC3 VPS4A XIAP ZBP1

Column: 41698_2024_538_MOESM1_ESM.pdf-33-Entotic_cell_death
Genes (12): ATG5 ATG7 BECN1 CDC42 CDH1 CTNNA1 CYBB MYH14 RHOA RNF146 RUBCN UVRAG

Column: 41698_2024_538_MOESM1_ESM.pdf-33-Netotic_cell_death
Genes (7): CAMP ELANE MIA MMP1 MPO PADI4 SLC8A1

Column: 41698_2024_538_MOESM1_ESM.pdf-33-Lysosome-dependent_cell_death
Genes (117): ABCA2 ABCB9 ACP2 ACP5 ADGRE2 AGA AP1B1 AP1G1 AP1M1 AP1M2 AP1S1 AP1S2 AP1S3 AP3B1 AP3B2 AP3D1 AP3M1 AP3M2 AP3S1 AP3S2 AP4B1 AP4E1 AP4M1 AP4S1 ARF1 ARL8B ARSA ARSB ARSG ASAH1 ATP10B ATP13A2 ATP6AP1 ATP6V0A1 ATP6V0A2 ATP6V0A4 ATP6V0B ATP6V0C ATP6V0D1 ATP6V0D2 ATP6V1H BLK BLOC1S1 BLOC1S2 BORCS5 BORCS6 BTK CBL CD164 CD300A CD63 CD68 CD84 CHGA CLN3 CLN5 CLNK CLTA CLTB CLTC CLTCL1 CLU CPLX2 CTNS CTSA CTSB CTSC CTSD CTSE CTSF CTSG CTSH CTSK CTSL CTSO CTSS CTSV CTSW CTSZ DEF8 DNASE2 DNASE2B ENTPD4 FER FERRY3 FES FGR FLCN FOXF1 FTH1 FTL FUCA1 GAA GAB2 GALC GALNS GATA2 GBA1 GCC2 GGA1 GGA2 GGA3 GLA GLB1 GM2A GNPTAB GNPTG GNS GUSB HDAC6 HEXA HEXB HGS HGSNAT HMOX1 HPS6 TSLIG3A

Column: 41698_2024_538_MOESM1_ESM.pdf-33-Alkaliptosis
Genes (6): CA9 CHUK IKBKB IKBKG NFKB1 RELA

Column: 41698_2024_538_MOESM1_ESM.pdf-33-DisulfidptosisOxeiptosis
Genes (111): ACACB ACAP2 ADD1 ADGRL4 AGXT2 AKIRIN1 ANO8 APRT ARC ARHGAP31 ATP6V0A2 B2M BANF2 BHMT2 C12orf75 C9orf72 CALB1 CCNC CCT5 CDC23 CDKN2AIP CEP192 CFAP100 CFDP1 CMAS CPM CPZ CXCL13 DDX5 DEFB119 EFCAB7 EIF3F EVI2B FAM163B FAM186A FMO3 FNDC3B GAPT GPR61 GPX4 H2BC3 H3C2 H4C16 HOXA2 IPO9 ISG20 JUP KIF7 KRT73 KRT83 KRTAP20-3 LIX1 LONRF1 LRRC10 LSM4 MBOAT2 MC4R MED25 MEGF8 MROH2B MSH3 MTMR2 MTRES1 NOP10 NRROS NUTF2 OLFM1 OR1N2 PDCD6 PDE5A PFKFB3 PLAAT1 PLD2 PLD3 POLR1D POU4F1 PSMA6 PSMB4 RABL3 RPRD1A RTL5 RUVBL2 SAP30BP SCGB3A2 SCN11A SCN2B SERPINE2 SKA1 SLC25A23 SLCO1C1 SNX10 SPINT3 SPO11 THSD7B TM2D3 TMC4 TMEM97 TOX4 TXNRD1 UBE2D2 UBL4B UGDH USP19 VPS35 WDFY1 WDR44 ZCCHC14 ZNF20 ZNF547 ZNF639 ZNF691

Column: 41698_2024_538_MOESM1_ESM.pdf-34-CUL4A
Genes (102): CUL5 CX3CL1 CX3CR1 CXCL12 CYLD CYP1B1 DAB2IP DAP DAP3 DAPK1 DAPK2 DAPK3 DAPL1 DAXX DBH DCC DDIAS DDIT3 DDIT4 DDX3X DDX47 DDX5 DEDD DEDD2 DELE1 DEPTOR DIABLO DIDO1 DNAJA1 DNAJC10 DNM1L DPF2 DYRK2 E2F1 E2F2 EDA2R EIF2AK3 ELL3 ENO1 EP300 EPHA2 EPO ERBB3 ERCC6 ERN1 ERN2 ERO1A ERP29 EYA1 EYA2 EYA3 EYA4 FADD FAF1 FAIM FAIM2 FAM162A FAS FASLG FASTK FBH1 FBXW7 FEM1B FGA FGB FGF10 FGFR1 FGFR3 FGG FHIT FIGNL1 FIS1 FNIP2 FXN FYN FZD9 G0S2 GABARAP GATA1 GATA4 GCLM GDNF GFRAL GGCT GHITM GNAI2 GNAI3 GPER1 GPX1 GRINA GSDME GSK3A GSK3B GSKIP GSTP1 GZMB HDAC1 HERPUD1 HGF HIC1 HIF1A HINT1

Column: 41698_2024_538_MOESM1_ESM.pdf-34-GSK3A
Genes (100): GSK3B HAX1 HDAC6 HERC1 HGF HIF1A HMGB1 HMOX1 HSP90AA1 HSPA8 HSPB1 HSPB8 HTR2B HTRA2 HTT HUWE1 IFI16 IFNG IKBKG IL10 IL10RA IL4 IRGM ITPR1 KAT5 KAT8 KDM4A KDR KEAP1 KIF25 KLHL22 KLHL3 LACRT LAMP1 LAMP2 LAMP3 LAMTOR1 LAMTOR2 LAMTOR3 LAMTOR4 LAMTOR5 LARP1 LEP LEPR LGALS8 LRRK2 LRSAM1 LZTS1 MAP1LC3A MAP1LC3B MAP1LC3C MAP3K7 MAPK15 MAPK3 MAPK8 MAPT MCL1 MEFV MET MFN2 MFSD8 MID2 MLST8 MT3 MTCL1 MTDH MTM1 MTMR3 MTMR4 MTMR8 MTMR9 MTOR NCOA4 NEDD4 NLRP6 NOD1 NOD2 NPC1 NPRL2 NRBP2 NUPR1 OPTN ORMDL3 OSBPL7 PAFAH1B2 PARK7 PHB2 PHF23 PIK3C2A PIK3C3 PIK3CA PIK3CB PIK3R2 PIM2 PINK1 PIP4K2A PIP4K2B PIP4K2C PJVK PLEKHF1

Column: 41698_2024_538_MOESM1_ESM.pdf-34-HSPA8
Genes (101): HYAL1 IDS IDUA IGF2R IL13 IL13RA2 IL4 IL4R KIF1B KIT KXD1 LAMP1 LAMP2 LAMP3 LAMTOR1 LAPTM4A LAPTM4B LAPTM5 LAT LAT2 LGALS9 LGMN LIPA LRRK2 LYN M6PR MAN2B1 MANBA MAP1LC3A MAP6 MCOLN1 MFSD8 MILR1 MRGPRX2 MT3 MYH9 NAGA NAGLU NAGPA NAPSA NCOA4 NDEL1 NEDD4 NEU1 NPC1 NPC2 NR4A3 PDPK1 PIK3C3 PIK3CD PIK3CG PIP4K2A PIP4K2B PIP4P1 PLA2G15 PLA2G3 PLEKHM1 PLEKHM2 PPT1 PPT2 PSAP PSAPL1 PTGDR PTGDS RAB34 RAB3A RAB7A RAC2 RUBCNL S100A13 SCARB2 SGSH SLC11A1 SLC11A2 SLC17A5 SMPD1 SNAP23 SNAPIN SNX16 SNX4 SORL1 SORT1 SPAG9 SPHK2 SQSTM1 STXBP1 STXBP2 SUMF1 SYK SYTL4 TCIRG1 TFEB TMEM106B TPP1 UNC13D VAMP7 VAMP8 VPS33A VPS33B VPS4A ZFYVE16

Column: 41698_2024_538_MOESM1_ESM.pdf-34-LMO7
Genes (101): ADAM22 ADGRB3 ALDH3A2 AP3B1 APBA1 ARL3 ATP6AP1 ATP7B BACH2 C16orf96 CASP14 CCDC149 CCDC184 CCT6A CDYL CENPH CEP85L CER1 CFAP65 CYLC1 DDIT4 DDX52 DHODH DIS3L2 DPP7 ENGASE EXOC7 FAM86B1 FBXW11 FBXW12 FBXW5 GDPD3 H3-3B H3C1 H3C6 HACL1 HEXD HNRNPA1 HYCC1 IFNA7 IL1RAP ITPA KCTD19 KLHL10 KLHL11 KLHL28 LAMTOR1 LIPH LRBA LTB MAP1LC3B MGAT2 MSH6 NECAB2 NEK11 NOL8 NPC1 NPTN NSMF OPRPN OR1G1 OR8B12 PFDN2 PGRMC2 PHGDH PKIB POMZP3 PRKACA PRKAG2 PRKCSH PRMT3 PTGES3L-AARSD1 RANBP3 RNPS1 RPS11 SDE2 SECISBP2L SEMA3D SGCD SIAE SIRT7 SLC17A3 SLC1A6 SLC39A5 SLC52A2 SLC7A6OS SLC8A3 SLFN14 SS18 SUPT16H TADA2A TIMM17B TMEM101 TNFAIP2 TOMM6 TRPT1 UBR4 WFDC1 XPOT ZNF280D ZNF296

Column: 41698_2024_538_MOESM1_ESM.pdf-35-PDK1
Genes (14): PDK2 PDPK1 PDX1 PEA15 PELI3 PERP PF4 PHIP PHLDA3 PIAS4 PIDD1 PIH1D1 PIK3R1 PINK1

Column: 41698_2024_538_MOESM1_ESM.pdf-35-IDH2
Genes (14): AMACR CDC25B CES3 CTIF LAX1 LYPD4 MED16 PDAP1 PDZK1 PROX1 RNF32 SRSF6 STAT3 TEAD2

Column: 41698_2024_538_MOESM1_ESM.pdf-36-RIPK1
Genes (7): RIPK3 RNF183 RNF186 RNF34 RNF41 RPL11 RPL26

Column: 41698_2024_538_MOESM1_ESM.pdf-36-IFI27L2
Genes (7): AFF1 AMPD1 CDK6 CLDN18 CRCP H2BC14 OR51I2

Column: 41698_2024_538_MOESM1_ESM.pdf-37-UBE2K
Genes (7): UBE4B UBQLN1 UMOD UNC5B URI1 USP28 USP47

Column: 41698_2024_538_MOESM1_ESM.pdf-37-ZNF181
Genes (7): COL4A3 GABRG3 NUP43 PLSCR4 TBC1D13 TOMM5 ZNF678

Column: 41698_2024_538_MOESM1_ESM.pdf-38-RAB37
Genes (9): CHST4 MTURN OR52N1 RAB2A SEC14L6 STK17A SULF1 TARM1 ZNF23

Column: 41698_2024_538_MOESM1_ESM.pdf-39-MTMR4
Genes (7): ACSM5 AGBL3 CLIC5 GTF3C3 TGFBR2 TTLL11 UBXN2A

Column: 41698_2024_538_MOESM1_ESM.pdf-40-BIK
Genes (45): AIM2 BLK BRCA1 CD79A CDKN2A CGREF1 CHEK2 CHRNA5 CP CXCL13 DCAF13 E2F1 E2F2 EEF1A2 ENO1 FANCD2 GAPDH GGCT GINS1 GSDMB HS6ST2 IGSF9 ITGB4 ITM2C JAK3 KRT18 KRT8 MELK MLLT11 MMP1 MMP9 NALF2 NQO1 PDK1 PMAIP1 PPIF PROM2 RNF186 SLC7A11 SULF1 TMEM177 TMPRSS4 TNC TNFRSF25 TRAF5

Column: 41698_2024_538_MOESM1_ESM.pdf-41-CENPO
Genes (5): CCNE1 CDT1 CTLA4 POLE2 RRM2
